Paper: PMC12680714
Source: Rummagene, which extracts columns of genes from supplementary tables. Genes are given as human symbols even where the study used another organism, and not in the table's order.

Column: 41598_2025_Article_27376.nxml-Table_7-Group
Genes (5): BAG6, C6orf47, CLIC1, GPANK1, PRB3
